Paper: PMC12886079
Source: Rummagene, which extracts columns of genes from supplementary tables. Genes are given as human symbols even where the study used another organism, and not in the table's order.

Column: main.nxml--Gene
Genes (9): ABCA1, ABCG1, CD36, GAPDH, IL6, NOS1, NOS3, OLR1, SCARB1
